Paper: PMC11826134
Gene lists read by software from the paper's tables and supplementary files (Rummagene). Names were converted to human gene symbols, whatever the organism studied; row order is not kept.

Column: CPLU-90-e202400520.nxml-Table_1-Unnamed_0
Genes (20): FAU, HTR1E, ID1, PSMD1, RPS13, RPS15, RPS16, RPS17, RPS18, RPS19, RPS20, RPS21, RPS23, RPS24, RPS25, RPS26, RPS27, RPS28, RPS29, RPS5
